Paper: PMC7825222
Gene lists read by software from the paper's tables and supplementary files (Rummagene). Names were converted to human gene symbols, whatever the organism studied; row order is not kept.

Column: 13046_2021_Article_1850.nxml--Enzyme
Caption: investigated recently. S358, Ser366, and Y245 are three phosphorylation sites for STING activation (Table **1**)  Post-translational modifications (PTMs) of STING proteinSRCRecruitment of TBK1Recruitment of IRF3Induces degradation of STINGPTPN1/2Suppression of STING activityRNF26AMFRTRIM32MUL1TRIM56TRIM30αRNF5DHHCN.D.GPX4TRIM38SENP2ROS
Genes (11): GPX4, TRIM38, ROS1, RNF26, RNF5, TRIM56, TRIM32, MUL1, AMFR, SRC, SENP2
